Paper: PMC6710185
Source: Rummagene, which extracts columns of genes from supplementary tables. Genes are given as human symbols even where the study used another organism, and not in the table's order.

Column: WJG-25-4452.nxml--mRNA
Caption: associated with APC expression by the t-test and Wilcoxon rank sum test (FC > **2**)  Association between differential mRNAs and APChighBTAF1ARID5BZNF81JMYMAP3K14PDE4DCRYBG3PARD3BPPARGC1BTRANK1REV3LIL6ST
Genes (12): ARID5B, BTAF1, CRYBG3, IL6ST, JMY, MAP3K14, PARD3B, PDE4D, PPARGC1B, REV3L, TRANK1, ZNF81
